Gene lists read by software from the paper's tables and supplementary files (Rummagene). Names were converted to human gene symbols, whatever the organism studied; row order is not kept.

Genes (56): ABCB1, ABCC1, ABCC2, ABCC5, ABCG2, ACP1, ACTG1, ADAMTS17, AKR1C3, ARHGAP28, ASNS, BAHD1, CAPG, CBR1, CBR3, CEP72, CNOT3, COCH, CYBA, CYP3A5, GRIA1, GRIN3A, GSTM1, GSTP1, HLA-B, HLA-DQA1, HLA-DQB1, HLA-DRB1, IL16, MRPL47, MYBBP1A, NDP, NFATC2, NOD2, NOS3, NOTCH1, NQO1, NQO2, NR3C1, OPLAH, PNPLA3, RARG, SEC16B, SLC22A16, SLC22A6, SLC28A3, SLC5A7, SOD2, SORCS2, SPEF2, SYNE2, TAP2, TTN, TTPA, UGT1A6, ZNF267
Column: 43440_2025_Article_818.nxml-Table_1-Gene_locus

Genes (21): ABCB1, ABCC2, ABCC4, APEX1, CNTN2, COMT, CYP2A7, DHFR, ENG, ITPA, MTHFR, MTMR9, NSMCE1, NUDT15, PKD1L2, POLI, SLC19A1, SLCO1B1, TPMT, TYMS, XDH
Column: 43440_2025_Article_818.nxml-Table_2-Gene_locus

Paper: PMC12795932
